Paper: PMC3529486
Gene lists read by software from the paper's tables and supplementary files (Rummagene). Names were converted to human gene symbols, whatever the organism studied; row order is not kept.

Column: ISRN.CARDIOLOGY2012-846171.nxml--Type
Caption: Similarly, numbers for the other 17 genes can be obtained. All results appear in **Table 6**  Prevalence of cardiac ion channel-related mutations in SIDS cohorts‡GeneI Na related genesSCN5ASCN1BSCN1BbSCN2BSCN3BSCN4BCAV3GPD1-LSNTA1I to related genesKCND3I Ks related genesKCNQ1KCNE1I Kr related genesKCNH2KCNE2I K1 related genesKCNJ2I K,ATP related genesKCNJ8Intracellular calcium cycling related genesRYR2Gap junctional current related genesGJA1
Genes (12): AKAP9 CACNA1C KCNQ1 KCNJ2 KCNJ5 SNTA1 CAV3 KCNE2 SCN5A KCNH2 ANK2 SCN4B
